Paper: PMC549167
Source: Rummagene, which extracts columns of genes from supplementary tables. Genes are given as human symbols even where the study used another organism, and not in the table's order.

Column: bcr899.nxml--Gene
Caption: high fold changes between compared groups are sorted and represented in Tables 2 and **3**  Most frequent differentially expressed genes between ductal carcinoma in situ and invasive ductal carcinoma (IDC)COL1A1SPARCCOL1A2COL6A1LUMNDUFA4COL3A1FN1OAZ1HNRPA1OSF-2IFITM3MMP2SPARCL1SULF2MDH1CSPG2VIMSKP1AASAH1EIF3kPGK1TTC11SIGLEC5HNRPDMFAP2DCNAPLP2FBN1SFRP2CTSKMGC15737DAZAP2BASP1DKFZp564I1922TINP1SELHATP6V1E1SPON2APEX1HIF0PTPN12MGC9651NICE-3PSMA4TOMM20EIF3S3TRPS1DNAJC1SFRS5SYPLMTPN
Genes (46): APEX1, APLP2, ASAH1, ATP6V1E1, BASP1, COL1A1, COL1A2, COL3A1, COL6A1, COXFA4, CTSK, DAZAP2, DCN, DNAJC1, EIF3H, FBN1, FIS1, FN1, HNRNPA1, HNRNPD, IFITM3, LTAP1, LUM, MDH1, MFAP2, MMP2, MTPN, NSA2, OAZ1, PGK1, PSMA4, PTPN12, SELENOH, SFRP2, SIGLEC5, SKP1, SPARC, SPARCL1, SPON2, SRSF5, SULF2, SYPL1, TOMM20, TRPS1, VCAN, VIM

Column: bcr899-S2.xls-DCIS_vs_IDC_p_0_05-Genename
Caption: Our statistically stringent analysis revealed 5**2**  Additional File 2Complete list of differentially expressed genes between ductal carcinoma in situ and invasive ductal carcinoma (p < 0.05). See  Click here for file
Genes (332): ACADVL, ACTN1, ADIPOR2, ADPRS, AK2, AKR1A1, ALCAM, AMOTL2, ANP32B, ANP32E, ANTXR1, ANTXR2, ANXA7, APEX1, APLP2, APMAP, ARCN1, ARPC3, ASAH1, ATP1B3, ATP5F1C, ATP5MC2, ATP5MG, ATP5MJ, ATP5PF, ATP5PO, ATP6V1E1, B2M, B4GALT7, BASP1, BAZ1B, BCAR3, BECN1, BGN, BNIP3L, BRK1, BZW2, C1D, C1QB, C1QBP, C1S, CALM2, CAP1, CAPG, CBX1, CD47, CEP350, CEP68, CERS2, CGGBP1, CHD4, CHMP4A, CHMP5, CHPT1, CILK1, CKS1B, CLINT1, CNBP, COG1, COL10A1, COL12A1, COL1A1, COL1A2, COL3A1, COL6A1, COL6A3, COL8A1, COMMD1, COPS4, COX7A2L, COX7B, COXFA4, CRIM1, CRTAP, CSNK1A1, CTDSP2, CTHRC1, CTSK, CUL1, CYB5R1, CYBRD1, DAZAP2, DBNDD2, DCN, DDX42, DDX5, DERL2, DESI2, DHRS7, DNAJC1, DNAJC15, DPAGT1, DSTN, DYRK2, ECH1, ECM1, EDEM3, EIF3G, EIF3H, ENO2, ENTREP1, ETF1, FAU, FBLN1, FBN1, FBP1, FBXO34, FCGRT, FERMT2, FGFR1, FGFRL1, FIS1, FN1, FSTL1, FZD7, GABARAP, GABARAPL2, GAS1, GMFB, GNAI2, GNPDA1, GSN, H1-0, H1-10, H2BC21, HADHB, HLA-DPA1, HLA-DRA, HLA-DRB3, HNRNPA1, HNRNPD, HNRNPF, HNRNPUL1, HSBP1, HSPD1, HTRA1, HTRA3, IFITM3, IGBP1, IGFBP3, IGFBP5, IL6ST, ILF2, IMPDH2, IPO4, IPO5, ITGAE, ITGB3BP, ITM2B, ITPR1, KHDRBS1, KLHDC2, KPNB1, KRT10, LAMB1, LAMP1, LAMP2, LAMTOR3, LCMT1, LMCD1, LOXL2, LRP1, LSM5, LTAP1, LUM, MAFB, MAP1LC3B, MAT2B, MAZ, MCM6, MCTS1, MDH1, MEA1, MED1, MEF2A, MFAP1, MFAP2, MGST3, MLPH, MMP11, MMP2, MPST, MRC2, MRPL27, MRPL3, MRPL33, MTPN, MTX1, MYB, NDUFA12, NDUFA13, NFE2L1, NGDN, NME4, NOXA1, NPC2, NSA2, NUP133, OAZ1, PAF1, PAIP2, PCBD1, PCMT1, PEX19, PGK1, PHKG2, PIGS, PKIG, PLAAT4, PLGRKT, PLK2, PMEPA1, PRDX3, PRDX5, PSMA4, PSMB6, PSME3, PTPN12, PTPRA, PTPRK, RAB24, RAB31, RAB5A, RAB5C, RACK1, RAD21, RAD23B, RAP1GDS1, RBFOX2, RGS1, RGS3, RHOA, RIN2, RNF7, RNPS1, RPL15, RPL17, RPL18, RPL23, RPL31, RPL34, RPL36, RPL37A, RPL9, RPLP1, RPRD1A, RPS16, RPS18, RPS23, RPS24, RPS27A, RPS27L, RPS4X, RSL24D1, RTN4, S100A6, SART1, SCAMP4, SEC13, SELENOH, SELENOT, SEPTIN3, SERBP1, SERP1, SERPINH1, SET, SF3A1, SFRP2, SFSWAP, SIGLEC5, SKIC8, SKP1, SLC30A1, SLC44A1, SLC7A2, SMYD2, SNRNP27, SNRPB, SNRPE, SNX1, SNX3, SOD1, SPARC, SPARCL1, SPON2, SPTAN1, SRSF5, SSBP2, SSNA1, STAT1, STYX, SULF1, SULF2, SUPT4H1, SURF1, SYPL1, TACC1, TGFBI, TIMP3, TM4SF1, TMEM176A, TMEM176B, TMEM205, TMSB4X, TOMM22, TPT1, TRAF4, TRAPPC4, TRPS1, TSPAN13, TSPYL4, TUBA1A, UBE2B, UFM1, USP33, VAMP2, VCAN, VCL, VDAC2, VIM, VPS26A, VPS45, VTCN1, WASL, WDR1, WDR83OS, XPO1, YME1L1, YY1, ZKSCAN1, ZNF146, ZNF207

Column: bcr899-S1.xls-Normal_vs_DCIS_p_0_05-GeneName
Caption: and 149 transcripts when comparing DCIS with IDC (P < 0.01) (Fig. 2) (see **additional data files 1**)  Additional File 1Complete list of differentially expressed genes between normal breast epithelium and ductal carcinoma in situ (p < 0.05). See  Click here for file
Genes (205): A2M, ABCG1, ADRM1, ALDH1A3, ANXA1, APOE, ARHGAP1, ARL6IP5, ATAD3B, ATP5IF1, B2M, BLOC1S1, BZW1, CCL2, CCND1, CCNL1, CD9, CDC42, CDK5RAP2, CERCAM, CLINT1, CLU, CNBP, COL1A1, COL1A2, COL3A1, COMMD7, CORO1C, CREB3L4, CRTAP, CRY1, CSF1R, CXCL1, CYSTM1, DAG1, DDX47, DNAJB6, DPYSL2, DUSP14, ECI1, ECI2, EFCAB14, EGFL7, EID1, EIF1, EIF1B, EIF3H, EIF3J, EIF4A1, ELAPOR1, EPS8L2, ERBB2, ERRFI1, ETS2, FAU, FBL, FBXW4, FGFR3, FIS1, FKBP2, FLNA, FOLR1, FOXA1, FXYD2, FXYD3, GALNT10, GBP2, GNAI3, GNPAT, GPR107, HNRNPA0, HNRNPF, HPS4, HSPE1, IFITM1, IFRD1, IFT57, IL6, ILF2, IRF6, ITGB1, ITGB4, KHDRBS1, KLHL28, LAMC2, LDLR, LEPR, LITAF, LSM4, LSP1, LY6K, LZTR1, MAGEF1, MAGOH, MAP1LC3B, MED17, MIDN, MOGS, MRC2, MSH2, NAMPT, NDEL1, NEU1, NFKB2, NFKBIA, NHERF2, NME3, NOD2, NOLC1, NOP16, NPC2, NPM1, NSA2, PAK1, PCBP1, PCED1A, PCNP, PDE4B, PEX19, PFN1, PHLDA1, PIAS3, PIGS, PLAT, PLK2, PLXND1, PMAIP1, POLR3E, PPP1CB, PPP1R13B, PPP1R9B, PPP4R1, PROM2, PRP4K, PRRC2C, PSME3, PTPN4, RAB24, RACK1, RARS1, RASD1, RASSF7, RCN2, RELB, RFX2, RNASE1, RNF121, RNF19A, RPL36, RPL8, RPS5, RTN4, RUFY1, SAP18, SBDS, SCP2, SIPA1L3, SLC39A14, SLC6A8, SLC7A5, SNRNP200, SNX3, SNX9, SOD2, SPG7, SQOR, SRP9, SRSF3, STARD10, STX5, SULF2, SURF1, SYNC, TCERG1, TCIM, TEX2, TM4SF1, TNFAIP3, TNFRSF10B, TNIP1, TOB1, TOMM20, TP53RK, TRAK2, TRPS1, TUBB, TXN, UBE2B, UBE2D3, USP24, VAMP5, VCAN, VDAC2, VIM, VWA1, WTAP, XBP1, YBX1, YBX3, YME1L1, YWHAE, ZCRB1, ZDHHC4, ZFP36L2, ZNF638
